Gene lists read by software from the paper's tables and supplementary files (Rummagene). Names were converted to human gene symbols, whatever the organism studied; row order is not kept.

Genes (1437): ANPEP, HDAC4, ARHGAP21, RND3, ACTB, WSB1, PSMD10, C5, TOPORS, ID3, ZXDC, ANKRD42, RUVBL2, HOXA10, WNT7A, IFNA2, SIGIRR, FOXL2, CXCL12, INSIG1, IFNG, NDP, RGCC, SFRP1, RBL1, SOD2, DGCR8, SOX2, CLCN5, IL9, HNRNPAB, ADRA1A, ELK1, FOLR1, IL10RA, KCNE3, EPHB6, THBS4, COL4A1, ARNT, LEP, FGF13, TP53, NDST2, VCAN, CLDN2, NTRK2, ITGB2, PROC, RASSF3, HRAS, POU5F1, TNFRSF18, PGF, GATA3, CHEK2, SNAI2, E2F7, CTSB, IRF3, PPP3CA, IFNL2, ULBP1, ALKBH5, S100A6, UCP2, CLCA2, CD2, PRF1, ADAM15, CDCA7L, DMD, IRF2, PLAG1, NOTCH1, FCGR2A, RIGI, CD163, OSM, ITGB1, PSEN2, ATR, KDM2B, OGA, MEOX2, CAV1, GAPDH, MAP3K5, GNAI2, IDO1, PIN1, NFAT5, CCN6, CREBBP, LPIN1, LMNA, CCNE1, SPHK1, PIK3R2, MSTN, NCF1, SERPINC1, IRF5, EIF2AK2, TYR, ZEB2, CTSC, CBX5, SELP, PILRB, FCGR2B, IGFBP2, E2F6, CYP51A1, ABCG1, ALOX15, HIF1A, FGFR4, IL37, PMP22, APOE, PTPN2, SP1, MAPK14, HGF, EBF1, DNMT3B, MYOCD, MAPK1, ERCC1, STAT3, HDAC10, MEN1, STRA6, FOXO3, PDX1, WNT7B, PDGFRB, SAA1, STAT4, TCF7L2, IFI16, CDH11, CLEC7A, MAPK13, RAB1B, MC4R, SLPI, AEBP1, APP, RPS6KB2, SLC12A2, CXCR3, GJA1, SOAT1, PHF1, OSTM1, TEK, TNFRSF1B, CGAS, ATG16L1, UGCG, HOXA3, TOB1, MBD2, TNFRSF10B, GNB2, IL36B, PTGS2, SERPINB2, FOXD3, TAF4B, XBP1, HINT1, SUMO3, IL12A, TLR6, FCER2, MTUS1, PAF1, DEPTOR, SEMA3F, FGF7, ESR2, MAPK3, BGN, FSTL1, INS, RB1, THRB, CD200, CDK2, IFNA6, SUPT16H, TGFA, TNFRSF1A, ACE2, OPRK1, S1PR1, ENG, REL, PGK1, ACTA2, BAK1, NLRX1, CCL22, WNT1, TRPV4, IL2RG, FGF4, SERPINE1, PHF8, EP400, HEXIM1, NGF, PTGER4, ADGRF5, PLAAT4, TSLP, CAMK2D, CST5, MAML1, PRDM1, DEF6, TAC4, IRF7, MAPT, TLR8, PILRA, BMPR2, IL1B, ATF1, MRTFA, ACKR3, CALCA, KMT2D, ZEB1, PIK3CA, SEMA7A, TNFAIP3, NTRK1, RIPK3, ETV4, ACTL6A, CSF1R, SLC9A3, KLF3, TLR9, HIF3A, JAG2, TWIST1, SSRP1, CHFR, MACROH2A1, RAPSN, EGF, TRPV2, C7, CUL1, NKX3-1, NFATC2, PTHLH, FLT3, LETMD1, PRKCI, BTC, CD86, FOSB, APC, ARRB2, SOCS3, CCL5, DUSP10, IL17F, ESRRG, B3GNT2, CSK, NFKBIA, STUB1, FAS, ARF6, NOD2, ZBP1, PAPPA, MPZ, P2RY14, PRDX2, ALDH2, MEF2C, C6, CEBPA, SREBF1, TAC1, DACH1, PIP5K1B, MRC1, IRF9, LIN28A, SOX1, GPI, SRC, KLF2, CFB, PPT1, RALBP1, VHL, OBSCN, ABCC8, TARBP2, JAG1, HTT, SND1, KLK5, SIN3A, SUV39H1, ALOX15B, CD28, ROCK1, HHEX, P2RX7, CYP1B1, CLEC4G, NPPA, LTB4R, DTX1, TRAF3IP2, MECOM, PTPRE, PARP1, ITGB3, MELK, HSPB8, CD8A, YBX1, SP3, LCK, COCH, PAX5, BIRC3, RNF34, MAPK9, NOTCH3, JAK1, IL10, LAMA5, GADD45A, PPRC1, ST8SIA1, TGFB2, INSR, NCKAP1L, CYBB, FOS, TWIST2, BICC1, NFKBIE, STAT6, TLR2, TGFB3, AKR1B1, CCN1, IFNGR1, BRCA1, WT1, EFNA4, JUN, GNAI3, COL1A1, SIAH2, PAK1, PTTG1, CHUK, E2F8, TYROBP, ITGB4, CCL18, ITGAL, EIF3E, IL6R, UCHL5, NFYA, IL36R, RABL6, MYCT1, BMPR1A, TAF6, FANCC, EGR2, LPL, MTTP, PIWIL2, HNF1B, CAT, SOCS6, EPO, CLDN7, MET, ANXA1, AHI1, CCR5, TLX1, UBE3A, IL3, MAP2K6, NFKB1, CCND1, PLG, LILRB4, ATF4, FOXO1, HDAC3, MSR1, ACVRL1, TEX11, PLCG2, MAVS, HAS1, ZMYND10, MTA3, IKBKG, TAB1, HDAC5, SIRPA, SPRY1, SRSF2, HIC1, RGS10, MAP2K2, ZAP70, UCP1, IL32, NRG1, IFNLR1, CD180, IGL, SCGB1A1, B4GALT1, TERT, HDAC1, PTK2B, BCL2L12, TFAM, SIN3B, ITGA4, PTH, CXCL2, SPDEF, ETV1, AKIRIN2, LYN, IRF4, VIPR1, NUPR1, MMP13, FGF2, CXCR2, TRG, SCAP, PIM1, RARA, FLI1, TRPS1, PCSK1, PRTN3, ITK, H2AX, ANGPT2, PTEN, FGF16, IL1R1, CBFB, LY86, TREM1, TREX1, CCL3L3, ENPP2, SFRP4, TRA2B, RPS6KA5, NLRC4, CASP1, NODAL, S100A7, LRP1, DVL2, CLEC11A, LTB, EZH2, RRM2B, FOXM1, LOXL2, NPC2, ERN1, ERRFI1, MDM4, PRKCE, PPP1CC, CBL, TF, LDB1, MTOR, FN1, ERBB2, KLF4, SOX10, SDCBP, NGFR, GAB2, CTBP1, MMP14, JUNB, TBX5, PML, ITGA1, FLT3LG, MAP3K8, IKBKB, CAMK2N2, AHR, RACK1, EDNRA, TNFSF12, JAK3, NCR3, LIPE, TBXA2R, PTAFR, HRG, TRIM29, CDKN1A, NDUFA13, CTBP2, NCR1, FABP4, CTLA4, NKX2-1, TNFRSF14, CDK9, PTPN1, AR, GLIS2, UTS2R, TNFSF14, E2F3, RBL2, ALB, SERPINF1, RBPJ, TNFRSF11A, AIM2, MXI1, ANG, IL17C, MMP9, MRTFB, CDKN2A, IKZF1, NR3C1, STK40, IGFBP3, NUMB, KMT2E, RBCK1, TANK, S100A9, PTP4A3, EBI3, SNCA, DYRK1A, TCF3, STAT2, HSP90AA1, RAP1B, IRAK4, GMNN, CYP1A1, THBS1, HSPA9, KDM5B, ELF3, MMP3, CCN5, CCL2, NREP, MAPK12, TNFSF13B, S1PR2, PLA2G2D, PF4, SLC16A2, PRKCA, TNFSF9, IL16, NFYB, SRSF1, PRNP, INHA, BTK, ICMT, SYK, TXN, HSP90B1, TFPI, PITX1, S100A8, KDM5A, HTR7, IFNAR1, VAV2, TRIM24, SKIL, CSNK2A1, NCOA1, MUC1, BANP, CDH1, EFNA3, SMAD3, NPM1, KDM1A, MED28, PRKCB, SCUBE3, BRD2, BRD8, HNF4A, AGO2, MYCN, PKD1, BRCA2, NFKB2, PLA2G2A, KITLG, NEDD9, PLCD1, GSC, ADIPOQ, NSD2, WNT5A, AGT, CREB1, SOX9, BTNL2, IL11RA, PIK3CD, KLF6, XDH, SELENOS, RORC, SPI1, KCNA3, BARD1, NDRG1, TET2, PIAS2, BRMS1, CASP4, NQO2, IL19, AZGP1, ACKR1, CRY2, PPARGC1A, SKI, TSC22D1, SCARB1, FOXA1, EEF1A2, TIPE2, PRKAA2, PEX5L, STMN1, CCL11, MEIS1, UPF2, CYP2J2, APOA1, RNASEL, RNASE2, E2F4, MAPK7, TRPA1, FOXP1, ADORA3, TAF4, BIRC2, BAG1, IRF1, UNC5B, IL27, FGF19, DDR1, NAB2, HSPD1, CYP2E1, CNR1, IFIH1, VCP, TRAF2, PSEN1, GRN, ID2, TNFSF11, IRF6, HAND2, CUX1, MED1, NLRP3, CREM, CD40LG, PRDX1, CD160, ZBTB33, NQO1, MIF, ZBTB16, PDLIM2, SOCS1, VEGFB, THY1, TIA1, GNB1, GRB2, PAX3, CCL19, CAMP, SELPLG, TRADD, PPIF, TNNI3, RDH8, GAS6, PLAT, CSF2, PROX1, KHDRBS1, BIRC5, CERS2, RUNX1, CACNA1C, LGR4, TBX1, ANKRD17, TAB2, SHC1, NOD1, NRIP1, FGF9, CARM1, WWTR1, RELA, DNAJB4, DNAJA3, PTGER2, BCL2A1, DLX3, AMER1, COPS5, HMOX1, CTSE, IL5, MST1, PRKCD, MAP2K5, BMP6, NRAS, LIPG, B2M, HDAC6, TRIB1, NOS2, SMOC2, CXCL10, THBD, OGG1, BOK, YES1, TRPC4AP, ABCC1, RAC1, DDX17, IGF1, PAX7, DLX4, FBN1, ZBTB32, SMAD7, CYP1A2, MAP2K4, CXCL3, TIMP1, ABCA1, BTG2, MSC, TP73, SOX11, PARG, PTPRC, ESR1, SRSF3, PRDM16, DUSP1, PTGES, IFNA16, CDK5, TRIB3, CBX4, ATF3, MAP3K3, USP18, LYL1, RET, STK3, HDAC9, KAT2A, ITGAM, ACKR2, GNA13, NPC1L1, AKAP12, UXT, C5AR1, FAT1, MARCO, MAPK8, BID, CASP2, TLR5, EIF5A, ADRA1D, ADORA2B, IL13, HOXC8, A4GALT, MMP12, SOX3, HNRNPU, RRP1B, KEAP1, EFNA1, CARD11, CHEK1, FRMD6, MYBL2, CLOCK, CEBPD, PTGIR, IDH2, CCL3, HMGB1, NCSTN, DNASE2, LBP, IFNA10, PTPRJ, HLX, TOPBP1, EGLN1, SGK1, TNC, SHH, THRA, RETNLB, TRIM21, ADAM17, EDN1, COL18A1, ADRB3, KLF10, PLA2G10, LECT2, DICER1, DNAH8, C9, IL6ST, WNT3A, USP7, FGFR1, NT5E, ERBB4, LHX1, IFNA17, SERPINE2, MYBBP1A, DDIT3, RIPK2, VIM, PIK3CG, PLCG1, NR1H2, DYSF, LEPR, TRAF3, TSC22D3, PHB1, IKBKE, NKX2-3, IL33, KRT17, CD14, TLR4, RELB, MYB, RIPK1, ZBED6, PRKCQ, DDX5, RUNX2, EP300, PTPN6, CXCL6, AKT1, ADIPOR1, EIF4G1, LHX2, RASSF1, LGALS3BP, OLR1, EIF4EBP2, TCF7, IRF8, F2R, SOX4, DMTF1, PDE4B, FBXO42, ZBTB7B, POU2F2, MVP, L1CAM, UCN, NPC1, CELF1, IFT57, PPARG, TRAF6, LIF, MBD1, MAP2K7, F10, FES, TEAD4, S100A4, HOXA7, RUNX3, EGFR, ATP7B, FGFR2, E2F5, ARID4A, STING1, KLF5, MYC, GABPA, NOX1, E2F1, F2RL1, TLR1, SET, VSIR, CHRNA7, PECAM1, MUC2, TFDP1, COL9A1, F7, VCAM1, ITGAV, AIMP1, INHBB, SMARCA4, PADI2, ITGB6, ATIC, NDN, CASP8, TMBIM6, CSF1, NEUROG1, RETN, RALA, TBX21, NEK6, MAPK8IP1, LEF1, IGF2, CBX3, CD5, IDH1, NBEAL2, TREM2, VAV1, GPR84, CD46, PARP9, SCX, TBK1, PTGS1, PLCE1, TIMP3, E2F2, RAD21, PRL, CORT, BAX, KAT2B, NET1, GDF15, S1PR3, RHOB, LHX6, ORMDL3, MEF2D, RNF187, ALDH1A2, ADA, GATA1, MITF, FAM3B, MEFV, EPAS1, SMARCA2, OSCAR, ADAMTS12, FCGR1A, MOG, DLC1, CXCL5, GPS2, CHADL, SLC16A3, NME1, STK11, ASXL2, RECK, FZD9, ID4, TEAD2, GSK3A, VAV3, PBRM1, PYCARD, BCL10, MAX, IL18, PRAME, RAC2, CEACAM1, PNPT1, HSF1, CD300LD, JAK2, ENTPD1, ZBTB17, AGTR1, CXCL8, SPHK2, PTPN11, ZBTB7A, CTSS, IL15, RPSA, PTK2, STAT5A, AGA, ANGPT1, IFNL1, FADD, PPARA, IL21, COL4A3, COMMD1, ERBB3, BNIP3L, APCS, TGFB1, MGP, PDGFB, MAP2K1, GPC1, URI1, SAMSN1, IFNA8, IL6, CITED1, NPFF, PRMT2, CDC27, MAP2K3, F2, MYOD1, IL17B, CHRNA3, IL2, CDK4, IL1A, NCOA3, CXCL1, GRP, IL17RB, CYBA, IL33R, PDCD4, CNOT7, BCL6B, PPP1R13L, GLI2, IFNA4, RTN4, TNFRSF17, PDCD1, CD38, PRKD1, SIX5, DHX9, RASSF6, AIF1, ZC3H12A, CDK8, PBX2, STAT5B, DNMT1, HNRNPA2B1, ARRB1, SMPD2, KDM6B, ALCAM, MDM2, BCL3, FOXO4, GSK3B, BDNF, PLAA, C5AR2, BMP2, NTN1, IFNAR2, CCNK, FOXF2, LCN2, IGFBP5, TGFBR2, SYVN1, ICAM1, CSF3, SPIB, MUC4, PCYT1A, ZFP36, SELL, WNT4, BSG, IL4I1, F3, BMI1, ACOX1, ATF6, LAMC1, RTKN, PLIN5, SELE, BCL2L1, ATM, LGALS3, HOXD3, CALR, GLI1, SASH1, TFRC, SMAD4, SNAI1, STX11, AGER, CNR2, STAP2, SREBF2, SERPIND1, IFNL4, NOX4, MYOC, KRAS, TFAP4, CR1L, C3, NOG, PLA2G6, EGR1, GNL2, TRAIP, BRD4, JUND, TLR7, ADORA2A, MAD2L1, NFE2L2, IL26, PLA2G5, PTH1R, BMP15, GADD45G, LATS2, CD244, ERG, CXCR4, SGPL1, SPRY2, MYD88, CD24, HMGA1, GAB1, TFAP2A, IFNB1, PLA2G4A, C1QA, IL1RN, GNA15, ZNF148, WLS, CD3E, ECSIT, LGALS1, FCER1G, FOXP3, TSC2, ATF2, GSTP1, TICAM1, ACVR1, MAP3K7, FBXO32, CFLAR, AMBP, MAPK10, ASXL1, SATB1, SPARC, HDAC2, CD247, TNFRSF9, BSCL2, CIP2A, DSP, CCL1, SIRT3, CDKN2B, VIP, CDKN1C, PIK3R1, GFI1, MTA1, LTBR, TNFSF10, PGR, DNMT3A, TIRAP, KDR, FASN, VEGFC, RPS6KB1, AREG, FOXA2, CCR1, LITAF, LPAR2, TMSB4X, SMO, FGF1, PON1, EPHX2, ELAVL1, SPRY4, ETS2, RUVBL1, ROR1, UBD, CRY1, ATP8A2, SUMO2, TICAM2, DKK1, BMP4, MAPKAPK2, TYRO3, NR3C2, NFKBIB, TAL1, FH, MTPN, HOXC6, CYP4F2, GAST, DIO2, SRF, ATN1, TNK1, GDF2, ALOX5, EFNA2, IL12B, RAF1, ETS1, RAPGEF1, PRKAA1, ILK, MST1R, CHI3L1, TBX2, NLRP12, EFNA5, GPX1, IL17A, PPARD, SEL1L, LILRB1, ELK3, FCMR, BRD7, DPY30, LRIG1, HOXD10, FYB1, ZMIZ2, INHBA, PA2G4, PTX3, LDLR, SPP1, FOXH1, YY1, NUCLEOLIN, ETV6, IL18RAP, PTGDR2, EIF4E, LMNB1, ITGA5, PEA15, NHLH2, MAP3K4, TLR3, CCR2, MAP3K14, OPRM1, HCAR2, BRAF, MAP3K1, PSENEN, IFNA14, DOCK8, PPM1A, HBEGF, GNA12, ITGA6, NR4A1, RNASE1, STAT1, CTSK, BMX, IL4, PPP1R15A, IL23A, C3AR1, MMP1, PAEP, ICOS, CTNNB1, ADM, NAMPT, PRKAG3, PPID, CD44, P2RY4, CEBPB, AQP1, NCF4, LRRK2, ETV5, CEBPE, P2RY2, NR1H3, HTATIP2, LUM, MKNK1, IFNA7, EREG, VEGFA, FOXF1, GADD45B, TLCD3A, PLAUR, NOS3, IFNW1, TRRAP, IRS1, DCN, MMP2, IL17RA, CX3CL1, RHOA, ADRA1B, BCL2L11, PLAU, TP63, TNFSF15, IFNA21, IL7, HSD11B1, EDN3, FASLG, SMURF1, IFNA5, IL17D, POR, ITGA3, CD40, CLDN1, TNF, IFNK, YAP1, THPO, EIF2AK3, BCL6, VTN, ALOX12, TGM2, ERP29, FOSL1, IL22, P2RX4, SFTPA1, SMARCB1, IFNE, ERVW-1, FOXN1, PROCR, CCN2, SIRT2
Column: pone.0176679.s006.xlsx-Tumor_MLL_vs_Control-Unnamed_1
Caption: the entire result of the downstream effect analysis, Diseases and Functions, are shown in **S3 Table**  GO enrichment analysis of tumors.IPA core analyses were performed for each comparison (MLL vs. control, AT1 vs. control, and MLL vs. AT1). DEGs with FC ≥ 1.5 and p ≤ 0.05 were included in the analyses. The entire result of the sections Diseases and Functions, and Upstream Regulators are shown. MLL, n = 7; AT1, n = 8; control, n = 8. GO, Gene ontology; IPA, Ingenuity Pathway Analysis; DEG, Differentially Expressed Gene; FC, Fold Change.(XLSX)  Click here for additional data file

Genes (1656): PTGER1, FOXF1, CDK8, CTSB, BRD7, PPARG, NHLH2, TNK1, CD180, TBX2, GSTP1, VEGFA, DDX5, RNF17, HNRNPU, NR1H2, GLIS2, STX2, NFKB1, KIT, NR4A1, IGFBP2, LIPG, IL23A, ANXA2, IPMK, TOPORS, DAXX, HMGA1, IL1RN, TNRC6A, NOS3, DGKZ, PI3, KLK5, MVP, DUSP10, PSMD10, NKX3-1, MTF1, BRMS1, BAG1, TSC1, THRB, MUC4, PDLIM2, TNF, ULBP1, MACROH2A1, PRKDC, VAV1, TFAP4, BMP15, ITIH1, GPS2, DUSP1, EFNA5, PLA2G4A, ITGA4, CHEK1, PPBP, PTPN22, IDH1, SMC3, SUMO3, HUWE1, HOXB5, RIPK3, HOXB7, GDF9, PIK3R2, BID, PADI2, TAB2, IL17F, POU5F1, ELF3, SP1, FCGR1A, HTATIP2, CCN1, SLC18A2, RUNX3, NEUROG1, DDIT3, PRKACA, TREM2, MED28, FANCA, TGFB2, TYR, SAV1, MTOR, VHL, ILK, BCL2, CRY1, LMNB1, CRP, SRSF3, CCL1, BMP10, AGTR1, BCL3, ETV5, EGR1, FAS, EFNA1, ADM, DUSP14, CXCR4, MYBL2, GNMT, ZAP70, NLRX1, HBEGF, C6, HMGB1, HS6ST1, JUN, ZNF148, TFDP1, HDAC10, FGF16, EIF4E, YY1, MBTD1, DIO2, RASGRF1, CSF2, MMP12, TOLLIP, CXCL6, HBP1, GDF2, DICER1, PLA2G5, TRA2B, AREG, IL22, LOXL2, SPHK2, HTR7, APC, TLR2, EDN3, SPRY1, CYP2E1, SLC9A3, LNX2, F2RL1, BMPR1A, MTUS1, CCN5, FES, KNG1, SRC, LY6E, MELK, TEAD2, JAG1, TWIST1, FN1, CAMP, RBCK1, TCF7L2, PPT1, E2F8, SARM1, MRTFA, IL13RA2, EIF4G2, IL3, ANXA1, E2F2, IL7R, ERRFI1, TNFAIP2, SEMA7A, PAEP, RB1CC1, MAP3K7, SELENOS, KLF15, NUP155, PRKCB, MST1, PF4, UFD1, RETN, DCLK1, MAPK3, PTPN2, TRPC4AP, BICC1, CDKN2A, C5AR1, KMT2D, ANXA7, ITGB1, TMBIM6, RRP1B, GPX1, BIRC2, NR4A2, PLAAT4, PAX5, AKIRIN2, TNFRSF1B, TLR8, CDKN2B, OLR1, JAG2, RHOA, PPIG, SRF, E2F1, HOXC8, TOB1, TLR9, CD24, FLT3, B2M, EP400, AZGP1, MARCO, DLL4, NQO1, CTSS, ORMDL3, HNRNPAB, VEGFB, PTPN6, RB1, TCF7, SMAD6, HIC1, DBI, EGLN1, ICAM1, KAT2B, DPY30, SDC4, ITCH, CSF1, RNF128, ELK3, IFIH1, JUNB, DMP1, CD3E, SPI1, EIF2AK2, SEMA4D, TERT, TRADD, CTNND1, INSR, CD2, ETS1, EIF3E, LEF1, RUNX1, CREB1, WNT7B, PRKCE, IRF4, VCAM1, IL10, RARRES2, FRMD6, RAG2, SUPT5H, RPL22, SHC1, VCAN, TOPBP1, NEDD4, TGFB1, MYD88, ITGB3, IL6, SIAH2, MTA3, MAPKAP1, HDAC3, BRAF, IFNG, SELP, SMAD3, NSD2, RFXANK, KLF4, GNAI3, LETMD1, MEF2A, KLF3, ACTL6A, KRAS, S100A9, CLDN7, RGS1, IKBKE, IRF8, IFNA10, AGER, APOA1, PARP9, CTSE, IKZF1, ETV1, CCL18, MAPK14, CASP4, MGAT5, SIGIRR, PLAT, NDRG1, TIMP1, ANKRD17, SPDEF, TBXT, CARD11, TGIF1, UBD, IL1B, OGA, TRPM2, STK11, SLC9A1, ARNT2, SPARC, TFRC, SFRP4, IQGAP1, UCN2, EZH2, DNMT3B, SHH, CLCN5, ARNT, SREBF1, PAK1, ZC3H14, FOXM1, OLFM2, TNFSF10, SMAD1, GNAI2, MDM2, BRCA2, TSC2, MYCN, GFAP, CHUK, CR1L, S100A12, RALA, SH3RF1, PHF1, TRPV4, LTA, IFNA6, DAG1, ETV4, NUPR1, MAFF, PLCD1, COCH, ITGA1, ARID4B, TRIM24, AHI1, HCAR2, ADRA1D, SASH1, DEPTOR, FAM3B, ITGA5, BMP4, TOP1, ESR1, CXCL3, POU2AF1, HAS1, PRKCQ, ADIPOQ, LGALS3BP, UCP2, NLRC4, STK40, CLTC, RNF187, IL31, MAPKAPK2, CD8A, NOD2, TARDBP, HLA-G, IRS1, DDR1, CSNK2A1, ACVRL1, MBD2, CLEC4G, FASN, BDNF, PTGER4, TLR1, HGF, MMP7, GJA1, PLAG1, SALL4, LILRB1, RPS6KB1, CDKN1A, FGR, NF2, SCAP, ADORA3, MAP2K7, ERVW-1, MNT, USP7, EPHB6, ATF1, CCNE1, ZBTB7A, CD163, TICAM2, CFB, BIRC3, PLK4, BRD4, EPHX2, PTX3, LRAT, CDK1, CXCL10, GNRH1, APOE, S100A8, PDPK1, MAVS, HSF1, LTBR, PLAUR, EPHB4, XRCC5, SF1, AK1, KMT2E, INHBA, AGA, MITF, NFATC2, LIF, S100A4, RPSA, SEL1L, IL4, COMMD1, CCND3, FGFR1, PARP1, PLCL1, CISH, CYBA, LRIG1, FBXO42, TERF2IP, DLK1, IL15, B4GALT1, SIN3B, PRDX2, MAX, FGF10, E2F7, TGFBR3, IFNA8, PRKCI, SCARB1, ATF4, CREBBP, RTN4, TF, TFAP2A, ZMIZ2, PTGS2, CHADL, MST1R, NFATC1, SERPINC1, LPL, CXCL8, IL16, CYP1A1, NET1, GHRL, FGF13, ZBED6, DMD, IL17A, TGFBR1, RDH8, COL4A3, GNL2, STX11, LEP, MFN2, MEF2D, SLC2A1, VGLL3, AHR, HSD17B4, HOXA9, ADA, IL12B, LCN2, MDK, PELP1, PGR, MEIS1, HOXC6, HRAS, INHBB, FANCC, SELPLG, PDE4B, AGT, TRG, NPC1L1, SCGB1A1, PRDM5, MAP3K5, FGF1, CYP4F2, MAP2K5, ST6GALNAC1, FOXN3, TNFRSF1A, SMAD5, ZEB2, TSC22D1, CTNNB1, NPC1, NEK7, EGR3, SNCA, NPFF, SMARCA2, CIP2A, PEX5L, CSF1R, CALCA, DNAJB4, KDR, TAF4, NCR2, CDC27, IL13, IDH2, KLF1, C5, NCOR2, ZNF91, ALOX5, ITK, TYROBP, RNASEL, DNASE2, DLC1, ITGA3, CD70, PIAS2, NR1H3, PPP1R15A, HEY1, OSCAR, TNFRSF9, DKK1, CGAS, MED1, SP2, IGFBP3, TAF4B, DOCK8, NBEAL2, SREBF2, CYP3A4, EIF4G1, GFI1, HOXB9, F7, TFAP2C, IRF7, CX3CL1, SMAD2, DYRK1A, CLCA2, PTGER2, TRAIP, FOLR1, IL10RA, MAP3K3, GATA1, CREB3, MAF, SIRPA, PRKAG3, IFNA7, SUZ12, PPIF, FABP5, CIITA, LY96, CDKN1B, NCSTN, PPARGC1A, RAPSN, ALOX15, SDC1, FGF2, DYSF, EFNA4, MEF2C, KDM5A, RASSF6, IL11RA, KLF11, UPF1, HDAC5, PPP2R2A, NPR1, LIN28A, DHX9, RND3, PTPN11, ACTN4, TNFSF15, ATF5, SKI, TEK, CD38, ZBTB7B, NDP, LRP1, OGG1, FOXO4, PTK2, IL6R, LMNA, HMGA2, DMRT1, GAB1, RASSF1, CBX4, TENM1, NCR3, HOXA10, PDGFC, SPIB, FCER1G, EHF, GPD1, THBD, ID2, SATB1, RABL6, TNFRSF10B, ADRA1A, BMP2, MGP, CAPNS1, EPAS1, WNT3A, SMURF1, CBX5, CCN2, ALB, IL5, TRIM28, RNASE1, SH3BP2, DNMT1, HSPD1, NGFR, RUVBL1, FOXA2, EDNRA, FCER2, ACTA2, BMX, DLX4, TIA1, PA2G4, WWC1, UCHL5, NFYC, TNC, IL26, LTBP1, SOAT1, PKD1, CSF3, CFLAR, FOXP3, CCL4, IFNL4, SDCBP, CCR2, ACKR3, TFAM, TCF3, GRP, CHI3L1, IL36G, FTH1, KAT2A, MOG, MAP3K14, SIRT2, CLEC11A, SOX2, VEGFD, ARF6, SNW1, EGR2, PSEN1, MYOCD, KLRD1, PDCD1, NTRK2, SOCS6, IL18, CPE, MAML1, CXCR2, SGPL1, EFNA3, CD44, ABCA4, TBXA2R, HSP90AA1, GSK3B, AIM2, TAC1, ATP7B, GAPDH, IL7, HCK, ESRRG, BCL6, PON1, IGF2BP1, ITGB2, PPP3R1, IL37, EREG, DDX17, TNFSF13B, CNOT7, TBP, XBP1, MYOC, CD14, NOD1, PRNP, TWIST2, GNB2, PAX7, ARHGDIG, CD200, TLR3, COL18A1, TNFRSF8, F2, CALR, TIPE2, FOXP1, CBFA2T3, RXRA, NTN1, EIF5A, IFNW1, SLC39A8, DKK3, LYN, TIMP3, DNAJA3, KDM1A, TP73, MAPK13, NF1, ROCK1, GAST, NGF, PELI1, HDAC1, SOX11, TLX1, NFYA, ELF4, PTPRE, HOXA3, PPP3CA, COMMD3-BMI1, FBXW7, PLCG2, CCL5, ATM, NFKBIB, ITGAL, KAT5, NFKBIA, VIP, PLP1, IL17RA, GAS6, DACH1, KLF13, ACOX1, NOTCH1, CBFB, PHB1, JAK3, CHRNA7, HAVCR2, RBPJ, SLC25A13, KMT2A, IKBKG, KLF5, TRAT1, MTPN, GNB1, IL2RB, WNT1, ODC1, COL1A1, IL36R, PRKCD, NEDD9, YAP1, GLI2, POU2F1, IFNA4, ZBP1, HOXD9, HNRNPK, MAPK9, TNFRSF18, OSM, HDAC7, HLA-B, YBX1, IFNB1, PLA2G2D, CXCL12, SUV39H1, PAX8, TBX1, NAB2, NCF1, MAPK10, CD40LG, PTGIR, IL2, GPI, MUC2, ARID1A, IFIT2, FGFR2, CTSZ, TYRO3, LAMA5, IKBKB, KDM6B, TP53INP1, HDAC4, MAPK7, S100A6, SNAI2, USP18, APOB, RAP1B, UNC5B, EBI3, ERN1, MMP8, CCL11, TNFSF11, CTBP1, BMI1, PYCARD, FOXD3, RAD21, CUL1, PRDM1, TRAF2, NODAL, ID3, HIF3A, LECT2, PROX1, TBX5, ABCC1, SP3, GZMB, RNF111, IFI16, ID4, NAMPT, PBX1, ECSIT, PLCE1, PPID, CRYAB, AEBP1, PLK2, SKP2, ANGPT2, GMNN, PML, MYC, PRF1, MAP3K1, NCR1, PROCR, HNF1B, ERP29, PNPT1, KLF2, EGFR, NME1, RHOB, SURF1, TET2, PTAFR, BCL2L1, CEBPD, CCL19, S1PR3, TP53, RARB, FADD, FCGR2A, NFIX, NCOA2, GADD45A, NOX4, HOXD10, A4GALT, GPR84, PIK3CA, BTK, SMAD4, TNFSF14, GRHL2, RAF1, SMPD2, PIAS3, CD28, OSMR, TFF2, TLR5, KDM5B, TRB, SPHK1, LIPE, BNIP3L, PTPRJ, TREX1, TGFB3, EIF2S1, PRTN3, PDCD4, AKAP12, CEBPB, ZC3H12A, BRD2, MAZ, NCOA4, GATA6, ATG7, FOSL1, CSF2RB, NPPB, PPP1R13L, PIK3CG, FABP4, MSR1, HSPA5, NLRC5, CRY2, FUT8, CELF1, ULBP2, CCR1, NLRP12, NPC2, PLAU, NREP, S1PR1, JUND, F10, C7, SOCS3, CRTC1, TRAF3, LRP2, PTHLH, INSIG2, SMARCA4, NKX2-1, EIF2AK3, HIF1A, HSP90B1, CTLA4, MMP13, STING1, BCOR, E2F3, MAP4K4, SMAD7, IL12A, RARA, FGF21, ELK1, C3, ACKR1, PIK3R1, IL2RG, CLDN1, LUM, SQSTM1, ATF3, ARHGAP21, EBF1, TAC4, MAPK1, PECAM1, CD86, RHOJ, PILRB, CDCA7L, LPAR1, SUMO2, TNFRSF17, CCND1, ADCYAP1, CD46, CAT, ZNF423, FGF9, IFNA21, FAF1, TSLP, NFATC3, BCL10, CCL3, VTN, BGN, USF1, FBN1, GLI1, PTPN1, IL9, FOXC1, HIRA, STAT2, LAMC1, SFTPA1, AKT1, ARID4A, RET, RBL1, ACE2, TRRAP, PAF1, INPP5D, GNA13, CD40, USF2, ADRB3, MET, CRKL, URI1, TEAD4, MAP2K3, TLCD3A, SMARCD3, S1PR2, TXNIP, EPO, PRKCA, PTGDR2, PDX1, PIK3CB, ALOX12, ZBTB17, MAPT, CYP2J2, CAMK2N2, DUSP16, HOXA13, CLDN2, CCN6, PCYT1A, TCIRG1, CHD4, GABPA, PPRC1, CXCL5, IL15RA, GADD45G, H1-6, CCL2, SLPI, RPS6KA5, MCM7, FH, AIF1, KLF10, SMO, BAK1, VCP, PPARGC1B, FBLN5, NR5A1, NCF4, IFNL2, UPF2, ERBB3, MAFG, PURA, TNFSF13, CORT, ANGPT1, CHRNA3, SMURF2, FOXN1, CNTF, STAT5A, MAP2K1, ABL1, E2F6, TAB1, CDK2, CFTR, ADAM15, ERBB2, NR3C2, ZNF217, BMPR2, TNFSF12, FLT3LG, PLA2G2A, RFXAP, MAFK, C5AR2, PPP2R5C, NRG1, ICOS, MTTP, MAP2K2, CNR1, NOTCH2, NUCLEOLIN, KHDRBS1, SOX9, CASP8, FCMR, SAMSN1, JAK2, CLEC6A, ANG, ZBTB33, E2F5, CACNA1A, TGFA, SGK1, F2R, SPRY2, SYK, RUVBL2, MEOX2, PRKAA2, SART1, IRF9, HRG, NFKB2, CLEC7A, IL32, LILRB4, ALOX15B, AR, TP63, LRRK2, ATP8A2, RUNX2, FOXO3, IRF1, CCAR1, CYP1B1, PHF8, CYBB, SNAI1, BAX, ZMPSTE24, ANPEP, SOX1, NCOA1, ITGAV, WNT5A, SEMA3F, NCOR1, BHLHE41, IFNK, MAPK8, TAL1, MPZ, HNF4A, PDGFRB, PROK2, NFE2L2, HEXIM1, CTBP2, AMER1, SAA1, AMH, TFEB, FGF8, PPM1A, FST, H3C14, BMP6, NOTCH4, EP300, DPP4, NQO2, CCNK, IFNLR1, PEA15, DSP, MEN1, KDM2B, NDN, ACACA, IFNE, SCGB3A2, CEBPA, TYK2, BTG2, ZBTB16, IFNAR2, TGFBR2, SPRY4, BAG6, WSB1, IRF3, LBP, RNASE2, CD5, SOX4, SMOC2, TACR1, C9, IFNA14, ADORA1, ABCC9, BTNL2, CDK9, PTGES, JARID2, HSPB8, ITGB4, HHEX, IL33, GATA4, THPO, MTG1, ALDH1A2, MYOD1, NPM1, FRS2, MAP2K6, ESR2, RRM2B, COP1, NPPA, PKM, PSEN2, SCUBE3, HMOX1, AQP11, XDH, SELL, IRF6, ABCA1, CASZ1, PTPRC, INSIG1, F13A1, HDAC6, IL36B, BDKRB2, IRF2, FZD8, PRL, PGF, AQP1, HINT1, L1CAM, ACACB, NLRP3, CDH1, HDAC9, ADORA2A, PLIN5, PTTG1, A2M, ELAVL1, HSPA9, STAT5B, IFNA16, MAD2L1, STAT1, ETS2, IFNL3, UCP1, FGF7, EEF1A2, TRAF6, IRAK3, CCR6, CMKLR1, BCL2A1, TXK, P2RX7, HAND2, MMP9, MAP2K4, AKR1B1, INS, ADAM17, ZMYND10, IL1A, NOX1, FOXC2, CLOCK, MTA1, PPARD, CDK4, AIMP1, ETV6, EFNB2, ITGAM, CD4, KLF6, FYN, SFRP1, RIPK2, FGF19, ICMT, IFNA17, TMSB4X, MB, GREM1, SPP1, TGM2, IGF2, MSC, CUX1, IRF5, STK4, IL17C, YES1, ADAM10, ITGB6, WWTR1, TSC22D3, PRKCZ, MAPK8IP1, IFNA5, PTH, HOXC9, GATA3, SOCS1, TRIB3, IRAK4, CASP1, HOXA7, ADORA2B, RETNLB, TBK1, DGCR8, TRA, TICAM1, ADGRF5, PIK3CD, IFNGR1, MDM4, ERBB4, ID1, PITX2, BMPER, STAT3, TNFSF4, ABCG1, SIX5, MARK2, IFNAR1, DEF6, PIM2, CD80, NFAT5, HYOU1, TLR4, FYB1, MAP3K4, INHA, CD81, FZD9, NFYB, RIGI, CHEK2, TBX21, WNT3, GIP, RAC1, HNRNPA2B1, STAR, CNR2, STUB1, ZEB1, STAT6, CREM, PTGS1, MMP2, NR3C1, MUC1, IL33R, C3AR1, NHERF1, NUMB, IFNL1, IDO1, CDKN1C, ACTB, VIM, CXCL1, PLG, IL17D, RLIM, ABCB4, ZBTB32, CARM1, KITLG, ABCC8, CAPN1, FOS, LCK, REL, FOXO1, KDM8, MTBP, F3, TNNI3, PCDH11Y, ITGA2, MSTN, IL6ST, VCL, PTEN, EFNB1, KEAP1, REN, BHLHA15, UXT, TANK, C1QA, FMO3, PILRA, NRIP1, PNPLA2, SERPIND1, IL27, CD300LD, FOXA1, FCGR2B, LTB, WT1, POU2F2, SYVN1, FKBP4, MECOM, ROCK2, IL19, PRDM16, RIPK1, SLC16A3, LAT, EHHADH, FBXO32, CACNA1C, PLA2G10, PIM1, IL1R1, ENTPD1, SOD1, UBE3A, IL21, GSK3A, PAX3, POR, SKIL, BSCL2, TRIM29, RAB1B, MIF, CYP51A1, BMP7, NRAS, MYB, MKNK1, ASXL1, GNE, CEBPE, RASSF3, AGTR2, KRT17, WLS, ADRB2, PMP22, SND1, RELB, RBL2, KLRB1, GRN, FASLG, THRA, NT5E, TPT1, NKX2-3, ATF2, ENG, NOTCH3, EGF, NPLOC4, STAP2, NOS2, SOD2, CCL3L3, TIRAP, ELF1, EDN1, PIN1, RAC2, LGALS3, PRMT2, ZYX, IL27RA, LYL1, CD244, VIPR1, HDAC2, ST8SIA1, HOXD3, SCX, MAP3K8, APP, PCM1, RGS10, HSD11B1, HOXB4, CBL, HOXA5, VEGFC, HTT, FAT1, PITX1, MCAM, STAT4, BCL2L11, LATS2, BIRC5, AGO2, EFNA2, TLR7, ZFP36, PRKAA1, LDLR, PLK1, THBS1, ACKR2, PPP2CA, SMARCB1, MIA, ROR1, CAV1, GAB2, SIRT3, BTC, CCR5, LGALS1, ATIC, GNA15, NEK6, ELANE, WWOX, PPARA, SFTPD, E2F4, THY1, SPTLC2, BSG, RELA, PROC, BRCA1, KCNE3, TREM1, IFNA2, GNA12, SOX3, LEPR, CEACAM1, STK3, RCE1, PBRM1, APCS, IL31RA, ERG, DCN, TNFAIP3, PAX2, PDGFB, NOG, IL11, CYLD, VSIR, NCOA3, FLI1, FKBP8, MEFV, MIB1, GDF15, CXCL2, JAK1, IGF1, CLIC4, RALBP1, JUP, TLR6
Column: pone.0176679.s006.xlsx-Tumor_AT1_vs_Control-Unnamed_1

Paper: PMC5417597 (part 1 of 2)
